Gene lists read by software from the paper's tables and supplementary files (Rummagene). Names were converted to human gene symbols, whatever the organism studied; row order is not kept.

Genes (9): NCOA7, SETDB2, HDAC4, EZH2, STAR, HP1BP3, HDAC10, GAPDH, CIITA
Column: 13048_2016_Article_225.nxml--Gene
Caption: enhancer of zeste homolog 2 (EZH2), SET domain-bifurcated 2 (SETDB2), histone deacetylase 4 (HDAC4), HDAC**1**  Primers used for real-time RT PCREZH2ReverseSETDB2HDAC10HDAC4CIITANCOA7HP1BP3STARGAPDH

Paper: PMC4793631
